Paper: PMC8618799
Source: Rummagene, which extracts columns of genes from supplementary tables. Genes are given as human symbols even where the study used another organism, and not in the table's order.

Column: life-11-01251.nxml--STEAP1
Caption: isoforms analyzed, STEAP1 mRNA expression showed a positive association with HDAC8, as highlighted in **Table 3**  Association of STEAP1 mRNA expression with class I and II HDACs, showing spearman’s rank for each comparison and the respective p-value. The associations with significant values are highlighted in boldHDAC1HDAC2HDAC3HDAC4HDAC5HDAC6HDAC7HDAC8HDAC9HDAC10
Genes (5): HDAC6, HDAC1, HDAC2, HDAC10, HDAC3
